Paper: PMC8361846
Source: Rummagene, which extracts columns of genes from supplementary tables. Genes are given as human symbols even where the study used another organism, and not in the table's order.

Column: v1.xml-Table_2-Protein_Name
Genes (34): ACE2, ADM, AGRP, CCL16, CD4, CEACAM8, FABP4, FGF23, GDF15, HAVCR1, HSPG2, IGFBP7, IL4R, MMP12, NPPB, PGF, PLAUR, PON3, RARRES2, REN, SLAMF1, SLAMF7, SPON2, SPP1, TFF3, TNFRSF10A, TNFRSF10B, TNFRSF11A, TNFRSF13B, TNFRSF14, TNFRSF1A, TNFRSF1B, TNFSF12, VSIG2
